Source: Rummagene, which extracts columns of genes from supplementary tables. Genes are given as human symbols even where the study used another organism, and not in the table's order.

Genes (7): G6PD, NFE2L2, PARK7, MAP3K5, CYBB, AKR1C3, TXNRD1
Column: v1.xml-Table_2-Gene; v1.xml-Table_3-Gene

Genes (330): ANKZF1, SRXN1, SLC1A1, PDGFRA, CALU, OSER1, TXN2, ARL6IP5, MEAK7, BCL2, KEAP1, GSTA2, GGT7, PYROXD1, PPARGC1A, JUNB, BAG5, MAPK10, NR4A3, MPO, MPV17L2, ETV5, ZC3H12A, EIF5A, CTSD, AKT1, FOXP1, WNT16, ECT2, AKR1B1, PRKAA1, MSRA, RAD52, HDAC6, PRKAA2, INS, TP53, TMEM161A, ATF4, STAU1, SRC, SMPD3, CHUK, FANCD2, RPS3, ZNF277, FANCC, ATP5F1B, RWDD1, DCTN2, NCF1, RIPK1, MCTP1, AKR7A2, PPIF, SLC7A11, PRKCA, NME5, RIPK3, PXN, CRYZ, STX4, EDNRA, PRKCB, FOXO3, HTRA2, PGAM1, IL6, SUMO4, FBXW7, GPX4, VRK2, PDGFD, ALOX5, BRF2, APEX1, RELA, TXNRD2, AXL, SELENON, TLR4, TREM2, PPIA, HMOX2, ABL1, PDK2, EZH2, PAWR, SESN2, SIGMAR1, SLC4A11, TNF, EGFR, NR4A2, BMAL1, GPX7, FBXO7, NOX4, OAT, STK24, CRYGD, ZNF622, NOS3, SOD3, GPX8, MAPK7, GPX3, ALDH3B1, TRAP1, P4HB, ERCC6L2, EPAS1, GCLC, MAPK1, HYOU1, NUDT2, FOS, FABP1, NFKB1, HSPA1B, MGST1, PCNA, MMP3, TXN, MAP1LC3A, CLIC1, RACK1, MELK, DIABLO, JAK2, CYBB, ARG1, CCS, HSPB1, MACROH2A1, IL18BP, PRR5L, NOX1, PRDX5, CAPRIN1, ACOX2, PCGF2, ATF2, MPV17, CD36, HIF1A, CAT, FXYD2, HSPA1A, GSR, AIF1, TP53INP1, TMIGD1, FER, SESN1, GPR37L1, GCH1, PRDX3, ADNP2, BECN1, TPM1, CYP1A1, IL18RAP, ERMP1, LANCL1, ADPRS, PRDX1, FUT8, VIM, IL10, REST, KLF2, LONP1, NCOA7, PARK7, HGF, GATA4, VKORC1L1, MAP3K5, ERN1, RBM11, HDAC2, ZFAND1, PKD2, EIF2S1, RHOB, PENK, STAT6, TRPM2, SESN3, ARNT, DDR2, MPV17L, ZNF580, STAU2, NFIX, GSKIP, SFPQ, G6PD, AIFM1, CREB1, TREX1, CDK1, MGMT, PRKRA, TNFAIP3, GSTT2, PRKCD, SIRT2, MAPK8, ABCC1, SIN3A, STX2, ANXA1, PML, NONO, SIRT1, FZD1, PAX2, NFE2L2, ROMO1, PDE8A, MAPT, LRRK2, SNCA, XDH, MAFF, UCP1, TRPA1, FOXO1, PNPLA8, MAFG, PDK1, CHCHD2, PYCR2, STOX1, SPHK1, GFER, DHFR, IMPACT, SELENOS, TLR6, MAPKAP1, PRKD1, GPX5, PLEKHA1, MMP9, PRDX2, NOX3, STK25, MT1X, PPARGC1B, ABCD1, CAMKK2, HEBP2, CPEB2, AGAP3, MGAT3, UGT1A6, EDN1, PJVK, AQP1, ATP7A, PYCR1, DHRS2, MCL1, TBC1D24, JUN, BTK, GPR37, SETX, KDM6B, UBQLN1, PAGE4, SOD2, MAFK, AKR1C3, MAPK9, AIFM2, FXN, NET1, POR, TSC1, MT3, SOD1, TXNRD1, SIRPA, NOX5, NME8, MAPK13, FYN, ENDOG, GJB2, NOL3, BMP7, RNF112, NQO1, SP1, HMOX1, MAPK14, PRODH, PLA2R1, SLC25A24, MAPK3, VNN1, GBA1, GPX1, ATP13A2, MAOA, PDCD10, CTNNB1, WNT1, OXR1, STK26, HSF1, ATP2A2, PRKN, PARP1, PNPT1, DAPK1, FBLN5, MET, APOA4, CYP1B1, BNIP3, ANKRD2, PTPRK, PINK1, MMP2, GLRX2
Column: IANN_A_2755099_SM7053.xls-ORGs_top_346-Table_S2_Oxidative_Stress_Related_Genes_ORGs_top_346

Paper: PMC13757796
